Paper: PMC2577665
Source: Rummagene, which extracts columns of genes from supplementary tables. Genes are given as human symbols even where the study used another organism, and not in the table's order.

Column: 1471-2164-9-476-S2.xls-Supplementary_Material-Symbol
Caption: Additional file 2Supplementary material of the high-throughput screening results  Click here for file
Genes (358): ABRACL ABRAXAS1 ADTRP AEBP2 AEN AGR3 AKR1C1 ANAPC16 ANKMY2 ANKRD40 ANKRD49 ANP32E APOO ARMC1 ARRDC3 ATP5MK AZIN1 BAG2 BAHCC1 BATF2 BMERB1 BPIFB1 BROX C11orf52 C11orf71 C14orf132 C18orf54 C1QTNF3 C1orf50 C6orf62 C8orf33 C8orf48 C9orf72 CACUL1 CALHM2 CAPN3 CARD19 CASQ1 CCDC134 CCDC7 CD82 CDCA5 CDK2AP2 CENPO CEP19 CERS4 CHCHD5 CHCHD7 CHMP2A CHMP6 CIAO2A CIART CIMAP3 CLIC2 CLTB CLXN CMSS1 CMTM1 CMTM2 CMTM3 CMTM4 CMTM5 CMTM6 CMTM8 COMMD4 COMMD9 CORO1B COX14 CPNE2 CRISPLD1 CRISPLD2 CSTPP1 CTDNEP1 CWC15 CYB561A3 CYBC1 CYREN DAD1 DCAF16 DCAF17 DCUN1D3 DCUN1D5 DDI1 DECR1 DEDD DENND4C DHRS13 DLX4 DMRTC2 DNAJB8 DPY30 DRC10 DTWD1 DUS2 EBF2 ECH1 EIF1B ELMOD3 ELP6 EMC6 EVA1A FAM114A1 FAM117B FAM124B FAM133A FAM174C FAM204A FAM76B FANCI FBXL20 FBXO38 FBXO46 FERMT3 FGF18 FLCN FRMD5 FZD5 G0S2 G6PC3 GARIN6 GDPD3 GFOD1 GHITM GIMAP7 GINS4 GJB6 GLIPR1 GPBP1L1 GPN2 GPR183 GREM2 GTF2E2 GTF3C6 HDHD2 HDHD3 HEXIM2 HIGD2A HMBOX1 HMGA1 HMGN3 HSFX1 HSFY1 HVCN1 IAH1 IFT46 IFTAP IGF1R INF2 ING1 INO80C INSIG2 JADE1 KCNRG KCTD1 KDF1 KIAA0825 KIAA1549L KLHDC8A KMT5C KRABD5 KRTDAP KXD1 LAX1 LIX1 LLPH LRRC51 LURAP1 LYG1 LYPD6 LYPLA1 LYRM1 LYRM2 LYZL4 MACIR MANEAL MED29 METTL25B METTL6 MID1IP1 MINDY1 MINDY3 MISO1 MOSPD3 MRPL1 MRPL24 NAA38 NAIF1 NAP1L4 NCAM1 NCAPH2 NHP2 NIPSNAP1 NKAP NKAPD1 NMRK1 NPM3 NRAP NRIP2 NSA2 NSMCE2 NTAQ1 NUBP2 NUDT16L1 NUDT22 NUTF2 NXPE1 OLFM1 OSTC OTUD6A PABIR2 PAQR5 PBDC1 PCGF5 PDCD10 PDCD4 PDZD11 PEBP4 PERM1 PGAM1 PGAP4 PHF23 PHF7 PIGV PIH1D1 PIP4P2 PIP5KL1 POMP PPM1K PPP1R27 PRIM1 PRPF18 PRPF38A PRR15L PSMG3 RAB3C RASL11B RBM44 RCOR3 REEP4 RETREG1 RMND5A RMND5B RNF115 RNF122 RNF152 ROPN1L RPAIN RPL7A RPUSD3 RSRP1 S100A16 SCD5 SCGN SCN4B SEC11A SERPINB3 SET SFN SFT2D2 SGMS2 SGO1 SHLD1 SIRAL1 SLC35D4 SLX4 SMIM19 SPATA17 SPATC1L SPATS1 SPESP1 SPRED2 SPRYD4 SRPRB SRXN1 STAG3 STEAP4 STK26 STN1 STX19 SVOPL TCEAL4 TCEAL7 TCEAL8 TEFM TFCP2L1 THAP1 THAP10 THAP6 THAP7 THAP8 TIPIN TM4SF19 TMCC1 TMEM100 TMEM106A TMEM106B TMEM116 TMEM125 TMEM138 TMEM150A TMEM156 TMEM167A TMEM177 TMEM243 TMEM33 TMEM38B TMEM41A TMEM51 TMEM74 TMEM86B TNFRSF19 TNRC6C TOMM40L TPPP3 TRAF3IP3 TRIM39 TSR2 TTC23 TWF1 TYW2 UBL7 UBLCP1 UBXN10 UTP23 VCX VEGFA VPS37A VXN WDR13 YIPF4 YWHAB YWHAE YWHAG YWHAH YWHAQ YWHAZ ZBED2 ZBTB43 ZFP1 ZFYVE21 ZKSCAN4 ZMAT4 ZNF34 ZNF383 ZNF488 ZNF506 ZNF514 ZNF557 ZNF558 ZNF575 ZNF597 ZNF641 ZNF689 ZNF691 ZNF740 ZNF785 ZNG1A ZSCAN16
